Paper: PMC9807641
Gene lists read by software from the paper's tables and supplementary files (Rummagene). Names were converted to human gene symbols, whatever the organism studied; row order is not kept.

Column: 41419_2022_5508_MOESM7_ESM.xlsx-DW_genes_in_LoVo_cells_new-Table_S3_Down-regulated_genes_in_DDX17_deficient_LoVo_cells
Caption: a criterion of 1.5-fold change and adjusted p value < 0.05 (Supplementary Tables S2, **S3**)  Supplementary Table S3
Genes (268): ABCC3, ABHD10, ACAD9, ACTL6A, AGO1, ALB, AMPD3, ANTXR1, AP1AR, APOM, ARAP3, ARHGAP18, ARPC3, ATAD2, ATL3, BAZ2B, BCL7A, BECN1, BLCAP, BRK1, BTC, BTN3A2, C11orf71, C1orf216, C5orf24, CASP4, CCDC24, CCDC9B, CCSAP, CDC20B, CDC27, CDKN2C, CFAP157, CHRM5, CMPK1, CMTM6, CNFN, CNTD1, COL4A3, CPNE8, CREB3L2, CRYL1, CST6, CSTF2T, CTHRC1, CYBRD1, CYP27B1, CYP4V2, DAZAP2, DCAF6, DDX17, DDX6, DEK, DENND2D, DHRS3, DHRS4, DMTN, DNPH1, DPM3, DTD2, DTX3L, DUT, DYRK2, DYRK4, DZIP1L, EBPL, ECI2, EEIG2, EFCC1, EFR3A, EID1, ELFN1, EPN3, EPO, ERGIC1, ESRP1, EXOSC6, FADS2, FAIM, FAM111A, FAM120A, FCGBP, FGFBP1, FNDC10, FOS, FZD6, GALNT3, GATAD2B, GCAT, GDA, GDF11, GJB2, GNG10, GPX8, GSDMD, GTF2IRD2B, H1-10, H1-2, H2BC14, H3C2, H4C3, HADHB, HCAR3, HFE, HIF1AN, HOXB7, HOXB9, HOXD8, HSBP1L1, HSD17B11, HSD3B7, IL5, ITGB4, KDM1B, KDR, KRCC1, KREMEN1, LAMA4, LEKR1, LIN52, LONRF2, LRRC26, LRRK1, LSM14B, LYRM2, LYVE1, MAB21L2, MAGEE1, MAGEF1, MALL, MAOB, MARVELD1, MBTPS2, MCIDAS, MCM7, MED31, MFSD6, MGAT2, MIMS2, MLLT6, MME, MPC1, MRPL53, MSANTD4, MT1E, MTMR4, MTTP, MYB, MYOM3, MZF1, NABP2, NDUFA1, NDUFB1, NIN, NIPA1, NLRC5, NPW, NQO1, NR1D2, NRIP1, NRL, NUDT8, OAS3, OPLAH, PARD6A, PARP12, PDIK1L, PEX39, PGRMC2, PHGDH, PHYH, PIGM, PIGP, PIGW, PIGY, PILRA, PLEKHA2, POGLUT3, POLE3, PPP1R18, PPP1R3E, PPP4C, PRAF2, PRMT6, PSME1, PTRH1, PYURF, RAB26, RAB27A, RAB2A, RBM22, RBM43, RBP1, RDH5, RFX5, RGS3, RIN1, RNF141, RNF208, ROBO3, RPE65, RPS17, RSPO4, RTL6, RUFY4, SAMD10, SCNN1A, SCRN2, SEC23A, SERPINB6, SETD7, SFXN2, SHC4, SHROOM1, SLAIN2, SLC16A9, SLC29A2, SLC50A1, SLC9A6, SMARCC2, SMU1, SPIN4, SPRYD4, SQOR, SRP9, SRPX, ST6GALNAC2, STXBP5L, SUV39H1, SYP, TCEAL4, TCEAL9, TERF2IP, TFAP4, TLK2, TM7SF2, TM9SF3, TMC5, TMEM125, TMEM129, TMEM154, TMEM200B, TMEM221, TMEM238, TMT1B, TP53I3, TPH1, TRERF1, TRIM38, TRUB1, TSEN34, TSPYL4, TXNRD3, TYMP, UBE2L6, UFC1, VAMP3, WDR72, ZBED2, ZBED3, ZBTB1, ZC3HAV1L, ZFP1, ZIC5, ZNF280D, ZNF771, ZP1, ZYG11A

Column: 41419_2022_5508_MOESM6_ESM.xlsx-DW_genes_in_SW620_cells-Table_S2_Down-regulated_genes_in_DDX17_deficient_SW620_cells
Caption: with a criterion of 1.5-fold change and adjusted p value < 0.05 (Supplementary Tables **S2**)  Supplementary Table S2
Genes (166): ABCC8, ACADS, ACCS, ACSS2, ACY1, ADM2, AHRR, ALDH3A1, ALDOC, ALPI, APLP1, APOL1, APOL3, APOL6, ARHGAP33, ASCL2, ASNS, ATF6B, B3GALT4, BTC, C11orf71, C5AR1, CACNA1S, CACNG6, CAMK2N2, CAVIN3, CCDC110, CCL2, CD72, CD74, CDK15, CDK5R2, CEACAM21, CEMIP, CEP131, CIITA, CKMT1B, CRAT, CST1, CXCL1, CXCL3, CXCR1, CYBRD1, DAZAP2, DBH, DBP, DDX17, DGCR6, DHX58, DKK3, ECEL1, ELMO3, EMC3, EPS8, ESPN, FBXL8, FBXO4, FBXW4, FOXD3, FOXH1, FRY, GIMAP2, GLS2, GSTK1, GSX1, H2BC21, H3C2, HES7, HFE, HMGN5, HOXD8, HTRA1, IDH1, IFI35, INAFM1, IRF2, IRF5, ITGB4, ITGB6, JAK3, KCNJ4, KLF14, KLHL35, KLK1, LRCOL1, LRRC26, LTB, LZTS1, MAGI2, MAP1B, MAP2K6, MCM7, MMP11, MPC1, MRC2, MRPL53, MT3, MTMR4, MVD, MVK, MX2, NELL2, NEURL1B, NOS2, NOXA1, NTF4, OGDHL, P2RX1, P2RX4, PAFAH1B3, PARD6A, PARP10, PEX39, PGLS, PHACTR1, PIGZ, PLCD1, PPP1R3E, PPP4C, PRAF2, PRKCG, PRR15, PRR36, PRSS16, PSG1, PSMB9, PTGDS, PTH1R, RAB32, RAB37, RABAC1, RGCC, RNASE1, RNPEP, RYR1, SAA1, SAA2, SEPTIN1, SEPTIN4, SEPTIN5, SFRP5, SLAIN1, SLC25A1, SLC39A4, ST3GAL5, STAT5A, SYP, SYTL1, SYTL4, TAPBP, TCEA3, TLE6, TMC4, TMEM229B, TMEM238, TMEM270, TMEM61, TNFRSF6B, TREX1, TRPM4, TSEN34, TSPAN1, UCHL1, WNT11, ZBED2, ZNF467
